Paper: PMC12302242
Source: Rummagene, which extracts columns of genes from supplementary tables. Genes are given as human symbols even where the study used another organism, and not in the table's order.

Column: main.nxml-Table_2-F; mmc1.docx-0-Formula
Genes (10): F9, F10, F2, F7, F11, F12, F3, F8, F5, ATP5PF
